Source: Rummagene, which extracts columns of genes from supplementary tables. Genes are given as human symbols even where the study used another organism, and not in the table's order.

Genes (6): ALDH3B1, DCTN1, FTL, NUDT21, SERPINA1, STXBP5
Column: mmc1.pdf-6-CNN2; mmc16.pdf-52-CNN2

Genes (50): ACVR1B, CCL4, CCL4L2, CCR2, CDIP1, CRK, CSK, CX3CR1, CXCL2, CXCL3, CXCL8, DOK1, EGR1, FGR, GPR35, HCK, HSPA1A, IFITM3, IKBKB, IKBKG, IL1RN, IL6R, ILK, JAK3, LILRA1, LILRA6, LILRB1, LTBR, NCF1, NFKBIA, PADI2, PF4, PIK3CD, PLCB2, PPBP, PRKCB, PRKCD, PTK2B, PXN, RAC2, RIPOR2, ROCK2, TICAM2, TNF, TNFAIP3, TNFRSF1A, TNFSF10, TOLLIP, TP53, VAV1
Column: mmc7.csv--CCL3

Genes (19): ANXA1, BTLA, CCL3, CCL4, CCL5, CXCL8, EREG, GZMA, IFNG, IL16, IL1B, LGALS9, PF4, PF4V1, PPBP, RETN, TNF, TNFSF10, TNFSF12
Column: mmc12.xlsx-cellchat_day1f_subset_netup-ligand

Genes (21): CAP1, CCR1, CCR3, CCR5, CD4, CD44, CXCR2, CXCR3, F2R, FPR1, HAVCR2, IL1R2, LTBR, PARD3, PTPRC, TLR4, TNFRSF10A, TNFRSF12A, TNFRSF14, TNFRSF1A, TNFRSF1B
Column: mmc12.xlsx-cellchat_day1f_subset_netup-receptor

Genes (9): BTLA, CRYGC, EGF, IL16, IL1A, LTA, TNF, TNFSF10, TNFSF12
Column: mmc12.xlsx-cellchat_day1f_subset_netup-pathway_name

Genes (22): ANXA1, BAG6, BMP6, CCL3, CCL3L1, CCL4, CCL5, GRN, GZMA, HBEGF, IFNG, IL16, IL1B, MIF, NAMPT, NRG1, PDGFA, PF4, TGFB1, TNFSF13, TNFSF4, VEGFB
Column: mmc12.xlsx-cellchat_day1f_subset_netdown-ligand

Genes (20): CCR1, CCR3, CCR5, CD4, CXCR3, ERBB3, F2R, FLT1, FPR1, IL1R2, INSR, LTBR, NCR3, PARD3, PDGFRA, PDGFRB, SORT1, TNFRSF13B, TNFRSF17, TNFRSF4
Column: mmc12.xlsx-cellchat_day1f_subset_netdown-receptor

Genes (129): ABCC3, ANXA2, ARHGAP25, ARHGAP30, ARHGAP9, ARHGEF1, ATG16L2, BIRC3, CAPG, CARMIL2, CD48, CD53, CD93, CIITA, CLEC2L, CMC1, CMSS1, CYFIP2, DDX18, DDX39A, DEF6, DGCR2, DNASE1L3, DUSP12, DYNC1LI2, EEF1D, EIF2A, EIF2S3, EIF3M, EMILIN1, ERICH1, EVI2B, EZR, FCGRT, FGD2, FGR, GAS2L1, GIMAP6, GP5, GP9, GSDMD, HAUS5, HBQ1, HLA-C, HTATSF1, IGF2R, IMPA2, IQGAP1, IRF8, ITGB7, ITK, JAM3, JAML, KCNMB4, LCP1, LSP1, MAP3K1, MTF2, MYO1G, NAA20, NAP1L4, NASP, NFAM1, NFKBIA, NHERF1, NUCLEOLIN, PES1, PHPT1, PLBD1, PMS1, PNP, PPM1L, PRDX1, PREX1, PRRT3, PTPN6, PTPRC, RASSF2, RBIS, RHOBTB1, RPL10A, RPL11, RPL23, RPL23A, RPL39, RPL7A, RPL8, RPL9, RPLP0, RPS24, RPS28, RPS29, RPS5, RPS7, RPS9, RTN4, RUMY1, SAMHD1, SCARB2, SDC4, SEC14L5, SGSM2, SLC25A6, SLC35D3, SLC38A12, SLFN5, SNX10, STK17B, SYNE3, TBC1D10C, TFAM, TGFB1, TMC6, TMC8, TMF1, TNFAIP2, TNFAIP3, TNK2, TRANK1, TTC14, TWSG1, UAP1L1, USP3, UTP6, WAPL, WARS1, ZBED5, ZFP69, ZNF219
Column: mmc14.csv--Gene_name

Paper: PMC10829790
